Paper: PMC12717769
Source: Rummagene, which extracts columns of genes from supplementary tables. Genes are given as human symbols even where the study used another organism, and not in the table's order.

Column: 13148_2025_Article_2019.nxml-Table_3-Gene; 13148_2025_2019_MOESM1_ESM.docx-0-Gene_containing_DNA_methylation_site
Genes (45): ADGRA1 ALOX15 ANKK1 BSX CAMTA1 CBLN1 COL27A1 COL5A1 CRACDL CTXN2 CYP2E1 DUOXA2 EPB41L3 EVA1B FAM149A FAT3 FHOD3 GFRA1 HAND1 IGSF23 IGSF3 ISL1 KCTD8 KIF13A KLK2 LOXHD1 MICAL3 MMP20 NAALADL2 NPBWR1 NTM PDGFC PHACTR3 PRDM16 PRRX1 RYR2 SERPINF2 SHISAL2B SLIT3 SORBS2 TCHH TENM2 TH TRHDE XRRA1

Column: 13148_2025_2019_MOESM1_ESM.docx-1-Gene
Genes (713): AAGAB AASDHPPT ABCB1 ABCE1 ABHD15 ABHD17B ABTB1 ACAA1 ACAA2 ACADSB ACAT1 ACBD5 ACCS ACSL5 ACTN1 ACTR6 ADGRG5 ADH5 ADIPOR2 AEBP2 AGL AGPS AK3 ALDH9A1 ALG2 ALKBH1 ANKMY2 AP5B1 APBB3 API5 APOBEC3A APOBR APOL1 ARCN1 ARF6 ARHGAP10 ARHGAP12 ARHGAP27 ARHGEF11 ARHGEF3 ARL11 ARL2BP ARL4C ARMC1 ARPP19 ARSA ASB7 ATE1 ATG16L2 ATG4A ATG5 ATL2 ATL3 ATMIN ATP11A ATP5F1A ATP5PB ATP6V0E2 ATP6V1H ATP8A1 ATRAID BAG5 BCL6 BEST1 BHLHE40 BMI1 BOD1 BORCS8 BPNT2 BRCC3 BRD4 BRI3 BTBD1 BTNL8 BUB3 BZW1 C12orf75 C1RL C1orf21 C1orf216 C21orf91 C2orf69 CA4 CACYBP CALM1 CALU CAMLG CAND1 CANX CAPRIN1 CARD19 CARNMT1 CASP7 CBFA2T3 CBFB CCDC117 CCDC17 CCDC9 CCL4 CCL5 CCND2 CCNT1 CCR5 CCSER2 CCT3 CCT4 CCT6A CD2 CD244 CD3D CD52 CD8B CD96 CDC23 CDC42SE2 CDK6 CDKN1B CEACAM3 CEBPG CEBPZ CEP20 CEP295NL CFLAR CIAPIN1 CILK1 CKAP4 CLASP2 CLASRP CMC1 CMTR2 CNOT6L CNOT9 COG6 COMMD10 COPB1 COPS4 COPZ1 COX7A2L CRY1 CSAD CSNK1D CSTF2T CTNNB1 CTSZ CUEDC1 CYB5B CYCS CYSLTR2 DCAF17 DCLRE1A DCTD DDOST DDX50 DENND1A DENND3 DENND5A DESI2 DHRS7B DHX34 DHX9 DLAT DLG3 DNAJB11 DNAJB9 DNTTIP1 DOCK4 DOCK8 DOK3 DOP1A DPY19L1 DR1 DRC8 DSTN DTHD1 DUSP12 DYRK2 DYSF ECE1 EEIG2 EFCAB14 EHBP1L1 EID1 EIF2S1 ELOVL6 ELP3 EMILIN2 ENOPH1 ENPP4 EOMES EPHB1 EPN2 EPS15L1 ERAP1 ERICH1 ERLEC1 ESD ESYT2 ETAA1 EXOC2 EXOC5 EXT1 F2R FAF2 FAM107B FAM168B FAM169A FAM199X FAM53C FAM76A FASLG FBXO3 FBXO45 FBXO8 FBXW11 FCRL6 FDX1 FGFBP2 FGR FMNL1 G3BP2 GAB3 GABBR1 GALK2 GALNS GAN GARIN1A GFI1 GFM2 GFPT1 GLCCI1 GLT1D1 GMIP GNG2 GNPAT GOLGA8N GOLGA8R GOLPH3 GOLT1B GPD1L GPN1 GPR137B GPR174 GRAMD1A GRIPAP1 GSS GTF2A2 GTF2E1 GTF2H3 GTPBP8 GZMA GZMB GZMH GZMK H4C4 HACD2 HACD3 HCFC2 HDDC2 HECTD1 HELZ2 HENMT1 HIBADH HIKESHI HM13 HMGN4 HNRNPF HOPX HSPA13 HSPA8 HSPE1 HSPH1 IARS2 ICE1 ICMT ID2 IER3IP1 IKZF1 IL17RA IL4R IMP3 INTS2 INTS7 ISG20 ISOC1 ITGAV ITGAX ITM2A JAK3 JAKMIP2 JDP2 JMY KATNA1 KBTBD4 KCTD9 KIAA0319 KIAA0586 KIAA1143 KIAA1958 KIF21A KLF12 KLHDC10 KLHL11 KLHL42 KLHL7 KLRF1 KLRG1 KLRK1 KPNA2 KPNA3 LCK LDHB LILRB2 LILRB3 LIMA1 LIMK2 LIN7C LMAN1 LMBRD2 LNPEP LOC400499 LOXL3 LPXN LRBA LRP10 LRRC40 LSG1 LYAR M6PR MAB21L3 MANEA MAP3K11 MATCAP1 MBLAC2 MBNL2 MCFD2 MCOLN1 MDH1 MED1 MED20 MED25 MEFV METTL15 MEX3C MFSD6 MGAT4A MGME1 MICAL1 MIER3 MMAA MMGT1 MMP25 MNT MOAP1 MORF4L2 MRFAP1L1 MRPL10 MRPL18 MRPL19 MRPL35 MRPL47 MRPL49 MRPL51 MRPS10 MRPS30 MS4A4E MSL2 MSMO1 MT-ND6 MTCH2 MTREX MVP MX2 MXD3 MYBPC3 MYD88 MYNN MYO6 NAA30 NAA50 NAGK NCALD NCK1 NDRG3 NDUFA12 NDUFB10 NFAM1 NFKB2 NFKBIZ NGDN NIP7 NIPA2 NKG7 NLRP1 NLRP6 NMD3 NNT NOTCH2NLB NPEPL1 NPIPB2 NPL NRAS NRGN NUDT16 NUMB NUP133 NUP155 OAZ2 ORAI2 ORC5 OSBPL3 OXCT1 P2RX1 P2RY10 PABPC1L PAFAH1B2 PAFAH2 PANK2 PAQR3 PAQR8 PARL PATL1 PCNA PDCD2 PDGFD PDIA6 PDIK1L PDLIM7 PDS5A PEX2 PGGHG PHF21A PHF5A PHLDB2 PIK3R4 PLAAT4 PLAGL1 PLAUR PLCXD2 PLEKHA1 PLEKHF1 PLRG1 PM20D2 PML PNRC2 POGLUT1 POLR1B POLR1F POP4 PPA1 PPARA PPP1R8 PPP2CA PPP2R2B PPP2R5C PPP2R5E PPP3CB PPP3CC PRELID3B PRIM2 PRKAB2 PRKACB PRKCD PRKCH PRKCI PRMT2IP PRNP PROSER3 PRPF4 PRPS1 PRPS2 PRR5L PRRC1 PRSS23 PSEN1 PSMB7 PSMD14 PTER PTGER2 PTGIR PTP4A2 PTPN22 PTPN4 PYURF QNG1 RAB22A RAB24 RAB9A RACGAP1 RALA RAMAC RAN RAP1GDS1 RAP2B RASGRP1 RASGRP4 RBBP7 RBCK1 RBL2 RC3H2 RCAN1 RECQL RERE REST RETREG3 RFK RHOU RILPL1 RIMOC1 RIOX1 RIPOR2 RNASET2 RNF139 RNF34 RNGTT RO60 RORA RPF1 RRN3 S1PR1 S1PR5 SACS SAMD3 SAP18 SAR1A SBNO1 SCAMP1 SCARF1 SCP2 SDAD1 SEC11C SECTM1 SELENOF SELENOS SELENOW SENP5 SERGEF SERPINA1 SH2B2 SH2D1A SH3BP2 SHLD2 SIGLEC1 SIKE1 SINHCAF SIRPB2 SKA2 SLAIN1 SLAMF6 SLC10A7 SLC11A1 SLC12A2 SLC12A9 SLC16A5 SLC20A1 SLC25A3 SLC25A32 SLC30A5 SLC35D1 SLC39A9 SLC4A7 SLC5A3 SLC5A6 SLC61A1 SLC9A8 SLPI SMAD5 SMC2 SMG8 SMIM13 SMURF2 SNRPG SNU13 SOD1 SP110 SP4 SPCS3 SPI1 SPIN1 SPTY2D1 SREK1IP1 SRGAP2 SRI SRPRB SRSF3 SSBP1 ST3GAL2 STAB1 STARD4 STARD7 STAT2 STAT4 STK26 STK39 STRN4 STT3A STT3B STX16 STXBP2 SUMO2 SURF4 SYT11 SYTL2 TADA1 TAF1B TBC1D32 TC2N TCF7L2 TCP1 TDG TES TET1 TFE3 TGFBR1 TGFBR3 THAP1 THAP12 THEMIS THOC5 THUMPD1 TIMM17A TIPRL TM7SF3 TM9SF3 TMCO1 TMED10 TMED2 TMED3 TMEM121B TMEM135 TMEM181 TMEM184C TMEM230 TMEM234 TMEM248 TMEM64 TMX2 TNK2 TOMM22 TOMM70 TOPBP1 TOX TP53RK TREML2 TRIM56 TRIM59 TRUB1 TSEN15 TTC27 TTLL3 TVP23B TYMP TYW3 UAP1 UBE2G1 UBE2N UBE2V2 UBL3 UBR7 UEVLD UFSP2 UHMK1 UQCRC2 UQCRFS1 URI1 USO1 USP24 USP28 USP37 USP38 UTP15 UTP18 VDR VEZF1 VIRMA VKORC1 VKORC1L1 VMA21 WASHC5 WDCP WDR45B WDR47 WDR7 XBP1 XPO4 XPOT YES1 YIPF5 YTHDF2 YWHAQ ZBTB33 ZBTB38 ZBTB41 ZBTB6 ZC3H15 ZCCHC17 ZFAT ZHX1 ZMAT3 ZMPSTE24 ZNF12 ZNF17 ZNF22 ZNF227 ZNF286A ZNF436 ZNF468 ZNF510 ZNF624 ZNF710 ZNF792 ZW10 ZYG11B ZZZ3
